Paper: PMC9812830
Gene lists read by software from the paper's tables and supplementary files (Rummagene). Names were converted to human gene symbols, whatever the organism studied; row order is not kept.

Column: MOL2-17-134-s010.docx-0-Gene
Caption: the ΔΔCt method and normalized to β‐actin. The primer sequences are listed in Table **S2**  Table S2. Oligonucleotide PCR primers based on the Homo sapiens genome  Click here for additional data file
Genes (18): ATP5MC3 NDUFA9 NDUFA11 ATP5PF CYC1 COX5A NDUFS4 UQCRFS1 COX7C MED30 ATP5F1A PPA2 SDHC UQCRC1 ATP5PO NDUFA10 COXFA4 SDHB

Column: MOL2-17-134-s002.docx-0-Unnamed_1
Caption: using qRT‐PCR (Fig. 4C). We found strong correlations between transcriptomic and qRT‐PCR results (Table **S5**)  Table S5.Correlation coefficient value of MED30 and OXPHOS genes. OXPHOS genes mRNA expression was analyzed to determine MED30 regulates OXPHOS genes in transcriptional level  Click here for additional data file
Genes (17): SDHB UQCRFS1 NDUFA11 COX5A NDUFS4 UQCRC1 ATP5PO NDUFA9 COX7C CYC1 COXFA4 ATP5PF PPA2 SDHC ATP5F1A ATP5MC3 NDUFA10

Column: MOL2-17-134-s001.docx-0-Upstream_Regulator
Caption: transcriptional regulators predicted to be upstream regulators of OXPHOS genes are presented in Table **S4**  Table S4. The list of upstream regulator of OXPHOS genes from IPA analysis  Click here for additional data file
Genes (7): TP53 MED30 FOXO1 KDM5A PPARGC1A RB1 HTT

Column: MOL2-17-134-s008.xlsx-ORGS_gene_list-GeneID
Caption: genes, and 87 genes with HRs < 1 were classified as low‐risk genes. Table **S1**  Table S1. ORGS genes and OXPHOS related genes are listed  Click here for additional data file
Genes (202): ZC3H7B TMEM101 MALSU1 RPL41 MRPL45 EN1 C1QTNF9 PLEKHG5 HADH TCHH SPCS1 COMMD3 HAX1 AKT3 OPA3 CDYL2 SIRPA CPA6 BOD1 TMEM14C LRRC4B ZNF277 KGD4 SDHB PLXNB2 SESN3 COX5A PLXNA1 EMC4 DRAM2 PRKAG1 PTGES3 CMC1 SMOX PXMP2 WDR41 NSA2 DIDO1 RPS29 GGCT PLA2R1 CACNA1A ZFAND2A ATP5PO MIEN1 BACE2 PPIA SLC7A8 CAPN15 IDNK ZMIZ1 SIRPB1 WDR81 CHRNA9 EMC3 SETD1B HAUS4 MYH9 POP4 MRS2 UQCRC1 GMDS ATP5PF MITD1 FOXE1 RPA3 TUSC2 KDM2A CYC1 KDM5C LAMTOR5 MRPL35 SKA2 TCF20 UVSSA IL17RA COPS3 NSMCE2 COL4A2 TULP4 TMEM14B RPL30 PSMA2 H2AZ2 COX7C FAM193A RPL27 CYCS PCDHA9 MRPS18C PCBD1 ZZEF1 NAV1 LTBP4 SLC35D2 CCN6 NTPCR RPS15A SEC11A MNT NUDT13 TMEM184B MICALL1 SBF1 ENOSF1 MACF1 PIGF HECA CHLSN RPL10A NDUFS4 ATXN7L3 IGLON5 ZMAT2 WIZ STOML3 LYRM1 CST11 BRD1 CEMIP TSHZ2 COPS4 ZHX3 CIC TCAIM LETM1 NLRP1 CNOT12 RPL17 BZW2 HAUS1 RRBP1 PHRF1 TRAPPC13 PPA2 KIF16B RPS23 LSM5 AUTS2 GPR176 DDHD1 BPHL UBA1 MICAL3 RPTOR CEP170B STARD3 KDM6B POLD2 SAR1A ZBED1 UQCRFS1 BTBD9 ADAMTS4 TAS2R10 NDUFA11 TOMM7 CHST2 CDC42BPB NDUFA9 GGN ZNF407 EIF3H NUDT2 ZFAND1 PRR12 EXOSC8 RPL31 COXFA4 JTB DPH5 MAGEA11 COA1 ETFA GET4 PPIAL4G APH1A ATP5PB SDHC SLC6A15 LSM3 PSMA5 EFR3B CDC50A ANAPC16 ALG5 SLC25A41 RPS26 ATP5MC3 BCL9L RPS18 TRIM17 RPL23 AZU1 CKS2 C11orf87 NDUFA10 TEFM RPL5 ZMAT3 TFE3 COQ5

Column: MOL2-17-134-s008.xlsx-OXPHOS_related_gene-GeneID
Caption: genes, and 87 genes with HRs < 1 were classified as low‐risk genes. Table **S1**  Table S1. ORGS genes and OXPHOS related genes are listed  Click here for additional data file
Genes (17): NDUFS4 ATP5PF NDUFA11 NDUFA9 SDHB COX5A UQCRC1 SDHC UQCRFS1 ATP5PO COX7C CYC1 ATP5PB ATP5MC3 PPA2 COXFA4 NDUFA10
